Paper: PMC3031097
Gene lists read by software from the paper's tables and supplementary files (Rummagene). Names were converted to human gene symbols, whatever the organism studied; row order is not kept.

Column: v1.xml-Table_1-Gene
Genes (7): COMT, DBH, DDC, DRD1, DRD2, DRD3, DRD4
